Source: Rummagene, which extracts columns of genes from supplementary tables. Genes are given as human symbols even where the study used another organism, and not in the table's order.

Genes (5): ELANE TFF2 POMC VIP NPY
Column: ad-16-5-2999.nxml-Table_1-Names

Paper: PMC12339117
